Paper: PMC7485896
Source: Rummagene, which extracts columns of genes from supplementary tables. Genes are given as human symbols even where the study used another organism, and not in the table's order.

Column: pone.0238379.s002.docx-0-Protein
Caption: by GML strains compared with the 26995 standard strain (15 up-regulated and 70 down-regulated) (**S2 Table**)  GML related and GML specific DEPs in BGC823 cell lines.(DOCX)  Click here for additional data file
Genes (62): RPN2, TPM2, NEXN, CYB5B, MPRIP, MT-CYB, CALD1, RRM1, PRDX2, PHB2, SMC1A, SLIRP, RRS1, TKT, GID8, STRAP, COPE, LDHB, RAN, HNRNPF, HINT1, FEN1, PYM1, HNRNPU, PRDX5, ACADM, PUF60, PEBP1, XPO1, EIF3B, ANXA4, PSMD1, GSTP1, EHD1, NME2, LAMB1, UFM1, S100A6, NDUFS2, RBM39, S100P, CLIC1, RBM4, UGDH, ANXA5, NUCKS1, LDHA, DNPH1, CRIP1, HDGF, MCM3, P4HA2, PRDX6, MIF, ILF2, TMA7, SKP1, PHPT1, PDCL3, PCNA, RBBP4, MCM6
